Paper: PMC8160112
Gene lists read by software from the paper's tables and supplementary files (Rummagene). Names were converted to human gene symbols, whatever the organism studied; row order is not kept.

Column: fneur-12-661955.nxml--Gene
Caption: the occurrence of HT with 80% sensitivity and 70% specificity. The six-gene panel in **Table 8**  Leukocyte genes associated with HT in patients with ischemic strokeSMAD4INPP5DVEGIAREGMCFD2MARCH7
Genes (6): INPP5D, TNFSF15, MCFD2, SMAD4, AREG, MARCHF7
